Paper: PMC3968516
Source: Rummagene, which extracts columns of genes from supplementary tables. Genes are given as human symbols even where the study used another organism, and not in the table's order.

Column: 10048_2013_Article_383.pdf-3-Gene
Genes (15): AQP4 ARHGAP39 BRCA2 CCDC60 EEF1D FCGBP GLP2R LRRK1 MUC17 NAAA PTPRN2 SLC33A2 TUBB6 UGT1A9 ZNF438
